Paper: PMC8807561
Source: Rummagene, which extracts columns of genes from supplementary tables. Genes are given as human symbols even where the study used another organism, and not in the table's order.

Column: fphar-12-773957.nxml--NO
Caption: of standards and related literatures, 31 compounds from HGJD in total were identified initially (**Table 1**)  Characterization of serum migrant compounds of HGJD by UPLC-Q-Exactive MS/MSS1S2S3S4S5S6S7S8S9MDPS10S11S12S13S14S15S16S17S18S19S20S21S22S23S24S25S26S27S28S29S30S31
Genes (20): RPS20, RPS19, HTR1E, RPS15, PSMD1, FAU, RPS18, RPS28, RPS25, RPS23, DPEP1, RPS16, RPS5, RPS27, RPS21, RPS13, RPS17, RPS24, RPS29, RPS26

Column: DataSheet1.doc-1-Target
Caption: Click here for additional data file
Genes (39): MAPK14, SERPINE1, IL2, SULT2A1, GSTP1, SOD2, VDR, SELP, PRKCA, ABCB1, F3, CYP2C8, ADK, HRAS, LGALS3, IGFBP3, MME, LYZ, NR1H3, SRC, MMP7, HSPA8, PIK3CG, AGTR1, FECH, MMP3, ELANE, FDFT1, CYP2C9, GBA1, NRAS, MMP9, NR1H4, FABP6, XIAP, HMOX1, VEGFA, NR1I2, REN

Column: DataSheet1.doc-1-Target_1
Caption: Click here for additional data file
Genes (40): ALB, PTGS2, SULT2B1, ADK, MMP9, F10, S100A9, CHUK, PYGM, RNASE3, AR, NR1H3, MAPK8, MMP3, IGF1, LYZ, NR3C2, CYP19A1, MAPK14, PYGL, CNR1, PRKCA, INSR, MMP2, AGXT, KIT, PKLR, REN, NR1H2, CETP, CES2, HMGCR, PPARA, MAP3K14, NR1I2, HSD11B2, VHL, KDR, MAPK1, CYP17A1

Column: DataSheet1.doc-1-Target_2
Caption: Click here for additional data file
Genes (34): GSTM1, SELE, CASP3, RXRA, CCL5, GRIN2A, SRC, CAT, RNASE3, PIK3CG, KIT, PKLR, MME, GSR, SERPINA1, HMGCR, LGALS3, OTC, MAPK8, ACADM, IGF1, PTGS2, G6PD, F10, NCOA1, ESR1, MMP2, CTSG, MMP9, LYZ, STAT1, AGXT, PLAU, HRAS

Column: DataSheet1.doc-2-Target
Caption: Click here for additional data file
Genes (33): SERPINA1, STAT1, SOD2, NR1H3, F2, NR1I3, RARA, ALB, ELANE, IL2, GSTP1, NR3C1, PPARA, ADK, PIK3R1, MMP2, KIT, VDR, TGFB2, RXRA, XIAP, RBP4, CYP2C9, ADH5, REN, AR, ACADM, S100A9, IGF1, ESR1, SULT2B1, FECH, BCHE

Column: DataSheet1.doc-2-Target_1
Caption: Click here for additional data file
Genes (30): SULT2B1, F2, ADH5, PLAU, ABCG2, ESR2, CA2, NOS2, OTC, GBA1, ELANE, SHBG, MME, MMP9, CASP3, HRAS, RNASE2, BCL2, MAN1B1, SELE, BACE1, RNASE3, CES1, HMOX1, GSTM1, AKT1, SRC, STAT1, GCG, MAPK8

Column: DataSheet1.doc-2-Target_2
Caption: Click here for additional data file
Genes (34): ALK, ESR1, ABCC1, ABCB1, PIK3CG, MAPK9, AURKB, GPR35, AKR1C4, MMP9, XDH, PYGL, F10, PTGS2, AXL, AKT1, MET, MCL1, NOS2, KIT, APP, INSR, MMP3, CYP19A1, KCNMA1, CA2, AR, ARG1, SRC, AKR1C2, KDR, MMP2, FLT4, CYP1B1

Column: DataSheet1.doc-3-Target
Caption: Click here for additional data file
Genes (32): AGXT, PTGS2, GSTM1, KIT, ICAM1, MMP3, SRC, VCAM1, HRAS, SERPINA1, GSR, CCL5, HMGCR, MAOB, CYP1B1, ELANE, CYP19A1, MMP9, LYZ, PIK3CG, NCOA1, SULT2B1, ADH5, CASP3, ABCC1, NR1I2, RNASE2, ABCG2, SHBG, RNASE3, ESR1, VDR

Column: DataSheet1.doc-3-Target_1
Caption: Click here for additional data file
Genes (32): YARS1, HRAS, FABP6, INSR, SELE, NOS2, MAPK1, ADH5, KDR, FECH, NOS3, PKLR, VDR, LYZ, GBA1, XIAP, LGALS3, ESR2, PYGL, BCHE, PIK3R1, PTGS2, CES1, ACADM, CA2, F2, GSR, MET, SERPINA1, ESR1, MAOB, STAT1

Column: DataSheet1.doc-3-Target_2
Caption: Click here for additional data file
Genes (36): CYP2C9, ABCG2, SHBG, MAPK1, KIT, CASP3, HMGCR, AKT1, CCL5, MAOB, PPARG, CES1, LDLR, PIK3CG, MTTP, RELA, ABCC1, MAPK3, MMP9, GSR, HRAS, SULT2B1, NR1I2, PTGS2, BCL2, PKLR, CYP19A1, STAT1, ADIPOQ, PPARA, CYP1B1, LYZ, UGT1A1, SOD1, APOB, RNASE2

Column: DataSheet1.doc-4-Target
Caption: Click here for additional data file
Genes (38): KCNMA1, GBA1, HMOX1, TIMP1, ESR1, BACE1, CASP9, MMP9, SHBG, F2, TP53, CYP2C9, XIAP, NOS2, MAPK1, HRAS, ELANE, RXRA, NR1H3, KIT, ABCG2, CYP1B1, CREB1, MAPK8, RNASE3, F10, CA2, SOD2, BCL2, LYZ, ESR2, AKT1, DPP4, REN, PPARG, AR, NR1H4, PTGS2

Column: DataSheet1.doc-4-Target_1
Caption: Click here for additional data file
Genes (38): SELP, STAT1, AKT1, LGALS3, ELANE, MAOB, TTPA, GBA1, CA2, XIAP, VEGFA, RNASE3, F10, ICAM1, PTGS2, MAPK14, TNF, IGF1, IL6, KCNMA1, RELA, ALB, SERPINE1, TGFB2, PIK3R1, CD14, NFKBIA, PPARA, BACE1, IL2, ABCB1, VDR, BCHE, PYGL, BCL2, HSPA8, MAPK1, HMGCR

Column: DataSheet1.doc-4-Target_2
Caption: Click here for additional data file
Genes (35): PPARG, SULT2B1, ADH5, TTR, SULT2A1, SHH, RXRA, RBP4, ALB, HMGCR, FECH, NR3C2, CYP2C9, ADK, BMP2, AKR1C2, IGF1, NR1H2, TGFB2, F2, MMP3, VDR, RARA, GBA1, NR3C1, PYGL, EBP, DPP4, SHBG, STS, MET, BCHE, AR, MME, CA2

Column: DataSheet1.doc-5-Target
Caption: Click here for additional data file
Genes (18): PPARA, BCHE, SULT2B1, ACE, F10, IL2, ADH5, PYGL, IGF1, GSTP1, ESR1, ALB, NR1H3, F2, ADK, RXRA, KIT, VDR

Column: DataSheet1.doc-5-Target_1
Caption: Click here for additional data file
Genes (17): NOS2, SELE, GALK1, F10, PTGS2, ADK, MAPK14, REN, RAC1, FDFT1, ESR1, MMP3, SHBG, NR1I2, RNASE2, RHOA, HRAS

Column: DataSheet1.doc-5-Target_2
Caption: Click here for additional data file
Genes (17): CYP1B1, F2, NOS3, KIT, RXRA, HMOX1, NOS2, AR, KCNMA1, CDKN1A, ABCG2, PTGS2, CYP1A1, MMP3, ESR2, DPP4, GSR
